Paper: PMC3682285
Source: Rummagene, which extracts columns of genes from supplementary tables. Genes are given as human symbols even where the study used another organism, and not in the table's order.

Column: cc11667.nxml--Gene_ID
Caption: and Figure 5. There were more patients diagnosed with severe sepsis in subtype 1 (**3**)  Differences in expression of relevant pharmacogenes between the two sepsis subtypesdrotrecogin alphaTFPISERPINB2CPGGCXSERPIND1SERPINB6SERPINE1THBDF5VasopressinGNG11GNG5GNAQHydrocortisoneALOX5ANXA1NorepinephrineNNMTMOXD1
Genes (16): ALOX5, SERPINE1, TFPI, GGCX, GNAQ, THBD, SERPIND1, F5, GNG11, SERPINB6, GNG5, NNMT, ANXA1, MOXD1, CP, SERPINB2
